Paper: PMC11319346
Gene lists read by software from the paper's tables and supplementary files (Rummagene). Names were converted to human gene symbols, whatever the organism studied; row order is not kept.

Column: 41467_2024_51109_MOESM2_ESM.pdf-11-Šídák_s_multiple_comparisons_test; 41467_2024_51109_MOESM2_ESM.pdf-12-Test_details; 41467_2024_51109_MOESM7_ESM.xlsx-Fig5f-Unnamed_1
Genes (6): MT-CO3, MT-ATP6, MT-ND6, MT-ND4, MT-ATP8, ACTB
